Gene lists read by software from the paper's tables and supplementary files (Rummagene). Names were converted to human gene symbols, whatever the organism studied; row order is not kept.

Genes (372): ABCA4, ABLIM3, ACBD5, ACO2, ACYP2, ADAM22, ADAMTS12, ADM, AEBP2, AGAP2, AIG1, AK2, AK8, ALCAM, ALDH1L2, ALDH5A1, ALG2, AMPH, ANAPC11, ANKRD40, AP3B1, APBB2, ASB18, ASB2, ATAD2B, ATG10, ATG16L1, ATP2B3, ATP6V0D2, ATP8A1, BBS7, BBS9, BCL2, BCL6, BMP7, BNIP3L, C1GALT1, C2CD2, CACNG2, CACNG3, CALN1, CARMIL1, CAST, CCDC149, CCDC59, CCDC82, CD34, CD38, CDADC1, CDC42SE2, CDH13, CDH2, CDH6, CDK6, CDKN2C, CDYL, CEP57, CHD1L, CHD6, CHRM2, CHRNG, CMTM8, CNN3, CNNM1, CNOT1, CNOT6L, CNTLN, CNTN1, CNTN5, CNTNAP3, CNTNAP4, COMMD10, CPNE8, CPXM2, CREB5, CRLS1, CSRP2, CTNNA2, CYBRD1, CYSLTR1, DAPK1, DBP, DCK, DEF6, DGKB, DIAPH3, DISP1, DNAH7, DOCK10, DOCK8, DPYD, DYRK3, EBNA1BP2, ECT2L, EEPD1, EFEMP1, EFNA5, EHD2, EIF2B4, EIF4E2, EIF5A2, ELOVL6, ELP3, EML4, EPHB2, EPS15L1, EVX1, FAM135B, FAM169A, FAT2, FBXL5, FDFT1, FER, FGGY, FNDC3A, FSTL5, FUT9, GAD1, GAP43, GBA3, GBP4, GFM1, GFPT2, GMDS, GNAQ, GNB4, GOLGA4, GPC6, GRIA1, GRIK3, GRIN2B, HABP4, HCFC2, HEBP2, HEMK2, HERC2, HERC3, HES1, HNMT, HOXB2, HOXC12, HP1BP3, HSD17B11, HSPA1L, HSPBAP1, HTR4, HTR5A, IAPP, ICAM5, IFT122, IGFBP7, IKZF1, INSC, INTS3, INVS, IQCK, ITGB1BP1, JAK1, JAZF1, JMJD1C, JPH4, KALRN, KCND3, KCNJ1, KCNMB2, KIF5C, KLHL2, KTN1, LCORL, LCP1, LHFPL3, LIMA1, LMBRD1, LMBRD2, LPL, LRRC2, LRRC39, LRRC7, LRRC8D, LYPD1, LYSMD1, MAN1A2, MAN2A1, MAP6D1, MAPK10, MBNL2, MCC, MCM6, MCPH1, ME1, MED13L, MED26, MEGF10, MMS22L, MPP7, MRPL22, MTR, MYO1B, MYOM1, NALF1, NAP1L1, NAV3, NDST1, NEBL, NEGR1, NELL2, NIPAL3, NKAIN2, NLGN1, NMNAT2, NOD1, NOX4, NPAS2, NPSR1, NR1I2, NRXN1, NT5E, NTRK3, NUBPL, NUCKS1, NUS1, ODF2L, OIT3, OPA1, OSBPL9, OTOP1, PANK4, PANX2, PAQR3, PAQR4, PARN, PATL1, PAX3, PBX1, PBX2, PCDHGA8, PCDHGB4, PCGF3, PDE5A, PDGFD, PDSS2, PEG10, PEX1, PEX5L, PGAM1, PHF20, PIGP, PIK3R4, PISD, PITX2, PLA2G7, PLAA, PLCB1, PLEKHA6, PMS1, PNMA2, POLR2D, PPM1H, PPP1R12A, PPP1R9A, PPP2R2B, PRDM10, PRDM13, PRDM9, PREP, PRICKLE1, PRKDC, PRKG2, PTEN, PTK7, PTPN1, PTPRK, PTPRQ, PTTG1IP, RAB34, RAB3GAP2, RAB9A, RALA, RANBP2, RBL2, RBM34, RBM47, RBMS1, RCL1, RERG, RGS14, RNF170, RNLS, RPL11, RPS6KA2, RPTOR, RSPO3, SCFD2, SCOC, SCRG1, SDCCAG8, SEC63, SEL1L3, SEMA6A, SERAC1, SERPINE2, SETD6, SF3B1, SGCE, SH3KBP1, SHISA3, SHROOM3, SIAH2, SKP2, SLC1A1, SLC22A15, SLC25A21, SLC44A5, SLC6A14, SLC9A9, SLIT2, SNX12, SNX24, SORBS1, SOX6, SPATS2L, SPOCK1, SPON1, SREBF2, SRP68, ST13, STAT1, STAT3, STK3, STOM, STXBP3, STXBP5, SUPT3H, SV2B, SYN3, TBC1D14, TBC1D5, TBCD, TBK1, TCF7, THSD7A, TIPE2, TKTL1, TMEFF2, TMEM168, TMPRSS3, TMTC1, TOP3A, TPK1, TRPC7, TSPAN31, TWIST2, TXN2, UAP1, UBR4, UCHL1, UNC5D, UNC80, USP13, VAPB, VNN2, VPS37B, WDR59, WNT2B, WWOX, YTHDC1, ZDHHC14, ZMAT4, ZNF652, ZPBP, ZYG11B, ZZEF1
Column: Table2.XLSX-Table_S2b_DMC_IL_Genic_FDR0_1-Unnamed_12
Caption: Click here for additional data file

Genes (1286): AADAT, ABCA12, ABCG1, ABL1, ABLIM3, ABO, ABTB3, ACAD11, ACADL, ACBD5, ACBD6, ACE2, ACOT12, ACSL6, ACSS3, ACTR10, ADAM12, ADAM22, ADAM23, ADAMTS1, ADAMTS19, ADAMTS20, ADAMTS3, ADAMTS6, ADAMTS9, ADCY5, ADCY8, ADD3, ADH6, ADRA1A, AFF1, AFF2, AGA, AGBL3, AGK, AGXT, AHR, AHSG, AIFM1, AIG1, AKAP6, AKAP7, AKR1D1, ALCAM, ALDH18A1, ALDH7A1, ALKBH1, ALX1, AMD1, AMN1, AMY2B, ANGPTL3, ANKRD6, ANKS1B, ANO3, ANP32B, ANP32E, ANXA10, ANXA2, ANXA6, AP3B1, AP4S1, APBB2, APLF, APOE, APP, AR, ARF3, ARFGAP3, ARGLU1, ARHGAP10, ARHGAP15, ARHGAP18, ARHGAP20, ARHGAP24, ARHGDIB, ARHGEF19, ARL5A, ARMC10, ARMC3, ARMC9, ARPC2, ASB15, ASB18, ASB5, ASB7, ASCC2, ASH1L, ASNS, ASPHD1, ATG10, ATG5, ATP1A4, ATP1B4, ATP8A1, B3GAT2, BACE2, BARHL2, BAZ2B, BBS7, BBS9, BCAP29, BCAR3, BCAT1, BCKDHB, BCL2, BCL6, BIN2, BIVM, BLVRA, BMPER, BRWD1, BSPRY, BTC, BTRC, C1QTNF7, C2CD5, C5, C8A, CA3, CA8, CACNA2D1, CACNA2D3, CACNB2, CACNB4, CACNG2, CADM3, CADPS, CADPS2, CALB1, CALCR, CALCRL, CALD1, CALN1, CAMK2A, CAMK2D, CARMIL1, CASK, CAST, CAV1, CBLB, CCDC14, CCDC141, CCDC146, CCDC149, CCDC85A, CCDC91, CCL21, CD200, CD38, CDADC1, CDC14B, CDC27, CDC42BPA, CDC42SE2, CDC50A, CDCA7L, CDH12, CDH13, CDH17, CDH19, CDH2, CDH23, CDH7, CDH8, CDK6, CDKAL1, CDKL4, CDKN3, CDYL, CEP135, CEP162, CEP57L1, CFTR, CGN, CHCHD3, CHD1, CHD1L, CHL1, CHM, CHN1, CHN2, CHRM2, CHRM3, CHRNA7, CHRNG, CHST11, CHST12, CHSY3, CKAP5, CLASP1, CLCA1, CLCN1, CLCN4, CLDN10, CLDN16, CLEC4D, CLEC6A, CLIC2, CLIP4, CLSTN2, CMTM8, CNGA2, CNIH3, CNKSR2, CNOT1, CNOT2, CNOT4, CNOT6L, CNTLN, CNTN1, CNTN5, CNTN6, CNTNAP3, CNTNAP4, COL11A1, COL12A1, COL13A1, COL15A1, COL1A2, COL27A1, COL3A1, COL4A1, COL8A1, COMMD10, COPB2, CORO1C, COX10, COX7B2, CP, CPA3, CPNE3, CPNE8, CPO, CPS1, CRB1, CREB3L2, CREB5, CREG1, CRHR2, CRIM1, CRLS1, CRYZ, CRYZL1, CSF1R, CSNK1G1, CSRP2, CTH, CTNNA2, CTNNA3, CTNNAL1, CTNND1, CTPS2, CUL3, CUX2, CXADR, CYB5R4, CYBRD1, CYFIP2, CYP4V2, DAAM1, DAPK1, DAPP1, DBN1, DCLK1, DCN, DCUN1D4, DCX, DDAH1, DDC, DDR2, DDX10, DDX21, DDX23, DDX24, DDX3X, DECR1, DENND2C, DENND5B, DGKB, DHX16, DIAPH3, DIP2B, DIRAS2, DIS3L2, DKK2, DLG3, DLGAP4, DMRT1, DNAAF11, DNAH7, DNAJA4, DNAJB14, DNAJC21, DNAJC5, DNASE2, DNM2, DOCK10, DOCK7, DOCK9, DOK2, DOK5, DONSON, DPP10, DPYD, DPYSL3, DPYSL5, DSC3, DSE, DTNA, DYDC1, DZIP3, E2F3, EAF1, EBF1, EBF2, EBNA1BP2, EEPD1, EFHB, EFNA5, EGR3, EIF2B3, EIF4E, ELAVL4, ELL, ELL2, ELMO1, ELMOD1, ELOVL5, ELOVL6, ELP2, ELP4, EML5, EML6, ENPEP, ENPP1, ENPP2, ENTHD1, EPB41, EPB41L5, EPB42, EPHA3, EPHA7, EPHB1, ERC1, ERG, ERGIC2, ESR1, ETS1, ETV1, ETV5, EXO1, EXOC1, EXOC4, EXOC6, F13A1, FAF1, FAM13C, FAM168B, FAM169A, FAM171B, FAM20B, FAM3C, FAM81B, FANCD2, FAT3, FBLN1, FBN1, FBN2, FBP2, FBXO22, FBXO30, FBXO45, FBXW12, FER, FGF12, FGF14, FGGY, FHIT, FHL5, FHOD3, FILIP1, FMNL2, FMNL3, FMO5, FNBP1, FNDC3B, FNDC5, FNTB, FOCAD, FOXJ2, FOXN1, FOXN3, FOXP1, FOXP2, FREM1, FRMD3, FRYL, FSIP1, FSTL5, FTO, FYN, FZD3, GABRA1, GABRA2, GABRA4, GABRB2, GABRB3, GABRG2, GAD1, GADD45A, GALNT12, GALNT13, GALNT2, GALNT3, GALNT4, GALNTL5, GALNTL6, GAS7, GATA4, GC, GCK, GCLC, GCSH, GEM, GFPT2, GFRA1, GJA5, GJB3, GLI2, GLIPR1, GLRA2, GLS, GNA14, GNA15, GNAQ, GNG12, GNG7, GPBP1, GPC3, GPC4, GPC5, GPLD1, GPNMB, GPR158, GPR39, GPR68, GRB10, GRB14, GRIA1, GRIA3, GRIA4, GRIK1, GRIK2, GRIK3, GRIK4, GRIN2B, GRIN3A, GRM1, GRM3, GRM7, GRM8, GSN, GTF2E1, GTF2F2, GTF2H3, GUCY2F, GULP1, GYS2, HACL1, HAVCR1, HCN1, HDHD3, HEPACAM2, HERC2, HERC3, HGF, HIPK2, HMBOX1, HMCN1, HMGB4, HMGN3, HNF4G, HOMER1, HOMER2, HOOK1, HOXA3, HOXB9, HPS3, HS3ST5, HSD17B13, HSD17B4, HSPA1L, HTR5A, IARS2, IBSP, ICOS, IFT80, IGF2BP2, IGFBP7, IGSF5, IL1RAP, IL20RA, IL20RB, IL27, IL6R, ILDR1, IMPACT, IMPG1, INHBA, INO80C, INPP5D, INTS7, INTS9, IQCK, ITCH, ITGA5, ITGA6, ITGA9, ITGB1BP1, ITGB5, ITGB6, ITGB8, ITIH5, JAK1, JAKMIP1, JAM2, JAZF1, JOSD1, KALRN, KATNAL2, KCNA6, KCND2, KCND3, KCNH5, KCNIP4, KCNK1, KCTD16, KCTD8, KDELR3, KIF21A, KIF27, KIF2C, KIF3A, KIF3C, KIF5A, KIF5C, KIFAP3, KIRREL3, KL, KLF12, KLF3, KLF7, KLHL1, KLHL14, KLHL23, KLHL29, KRT18, KRT4, KRT40, KRT78, KTN1, KYNU, LAMA4, LAMB1, LANCL3, LARGE1, LAS1L, LATS1, LCK, LCORL, LCP2, LCTL, LDB2, LEF1, LETM1, LHFPL3, LIMA1, LIN7A, LIPC, LIPK, LIX1, LMBRD2, LNP1, LNX1, LOX, LPL, LPP, LRGUK, LRIG3, LRRC1, LRRC17, LRRC36, LRRC49, LRRC66, LRRC7, LRRFIP1, LRRFIP2, LRRIQ1, LRRIQ4, LRRK2, LRRTM3, LSAMP, LSM14A, LTV1, LUZP2, LYAR, LYPD1, LYRM4, MACROD2, MAD1L1, MAGI3, MAML2, MAN1A1, MAN2A1, MAOA, MAOB, MAP2, MAP2K4, MAP2K5, MAP3K13, MAP4, MAP6D1, MAP9, MAPDA, MAPK10, MARCKS, MBD4, MBNL1, MBNL2, MBNL3, MC4R, MCTP1, MDFIC, MDM2, MDM4, MDN1, ME1, ME3, MED12L, MED13L, MED23, MED26, MEF2C, MEGF10, MEIS2, MEOX2, MEPE, METTL4, METTL8, MFSD11, MFSD8, MGAT4A, MGAT5, MIA3, MIB1, MID1, MINPP1, MLF1, MLLT3, MME, MMP27, MMS22L, MORN2, MPDZ, MPPED2, MRPL13, MRPL47, MRPL50, MRPS6, MRS2, MSH4, MSN, MSRA, MTDH, MTF2, MTHFD1L, MTHFD2L, MTSS1, MUSK, MYBPC1, MYCBP2, MYH1, MYH10, MYO10, MYO1D, MYOT, MYT1L, NALF1, NAP1L1, NARS2, NAV3, NBAS, NBEAL1, NCAM1, NCKAP5L, NDST3, NDST4, NDUFV3, NEBL, NEGR1, NELL2, NETO1, NFIA, NFIB, NFKBIL1, NFX1, NGLY1, NHLRC2, NHS, NHSL1, NID2, NINJ2, NIPSNAP3A, NKAIN2, NLGN1, NME7, NMU, NOD1, NOL4, NOS1AP, NOSTRIN, NOX3, NOX4, NPL, NPM2, NPSR1, NR1H4, NR2E1, NR3C2, NRCAM, NRG3, NRK, NRP1, NRP2, NRSN1, NRXN1, NSUN3, NT5DC1, NT5E, NTNG1, NTRK3, NUAK1, NUBP1, NUBPL, NUMB, NUP153, NUP35, NUS1, NXPH1, NXPH2, OCRL, ODAM, ODF2L, OFD1, OIT3, OLA1, OLFM3, OPRM1, OSBPL3, OSBPL9, OSTF1, OTUD5, P2RY14, PACRG, PACSIN2, PAH, PAK2, PAK5, PALS1, PAM, PAQR3, PAQR4, PARG, PARVB, PATJ, PAX3, PAXIP1, PBX1, PCCA, PCDH7, PCDHA13, PCDHGB4, PDE11A, PDE4B, PDE5A, PDE7B, PDGFD, PDGFRA, PDK3, PDLIM5, PDZRN4, PEG10, PELI1, PEX1, PEX5L, PFKFB1, PGGT1B, PGK1, PGM3, PGM5, PHACTR1, PHACTR3, PHEX, PHF11, PHF21A, PHKA2, PHLDB2, PHTF1, PHTF2, PHYHIPL, PI4K2A, PID1, PIK3C2G, PIK3C3, PIK3R1, PINX1, PIP4K2A, PITX1, PKD2, PKIA, PKN2, PKP2, PKP4, PLA2G5, PLA2G7, PLAA, PLAT, PLCB1, PLCD3, PLCL1, PLCL2, PLCXD3, PLD1, PLD5, PLOD2, PLSCR2, PLXDC2, PMS1, PNRC2, POGZ, POLE, POU6F2, PPA2, PPARGC1A, PPM1B, PPM1H, PPP1R12A, PPP1R1C, PPP1R9A, PPP2CB, PPP2R2B, PPP3CA, PPP3CB, PPP3R2, PRDM1, PRDM5, PRDM6, PRICKLE1, PRKACB, PRKCE, PRKCI, PRKG2, PROM1, PROS1, PRR11, PRRC1, PRSS12, PSAT1, PSMA4, PSTPIP2, PTCH1, PTCHD1, PTGFR, PTH2R, PTN, PTPN12, PTPN14, PTPN3, PTPN5, PTPRG, PTPRK, PTPRQ, PTPRU, PTPRZ1, QTMAN, R3HDM2, RAB11FIP2, RAB3GAP2, RAB6A, RAD50, RAD54L, RALGPS1, RALGPS2, RALYL, RAPGEF1, RAPGEF4, RARG, RASA1, RASEF, RASL10A, RASSF3, RBM20, RBM27, RBM34, RBM39, RBM45, RBM47, RBMS1, RBPJ, RCBTB2, RECK, RELL1, RELN, RERG, REV3L, RFC3, RGS1, RGS10, RGS17, RHBDD1, RHBDL2, RHOH, RICTOR, RIPK1, RLF, RNF125, RNGTT, RNLS, RNPC3, ROBO1, ROR2, RORA, RORB, RP2, RPA1, RPH3AL, RPP14, RPRD2, RPS14, RPS6KA1, RPS6KA2, RPS6KA3, RPS6KC1, RRP12, RRP15, RSBN1, RSPH3, RSPO2, RSPO3, RSU1, RTN4IP1, RUFY3, RUNDC3B, RUNX1, RUNX1T1, RXRG, SAA4, SAFB2, SAMD5, SAMD9, SAMSN1, SATB1, SBNO2, SCARA5, SCARB2, SCFD1, SCFD2, SCLY, SCMH1, SCML2, SCN1A, SCN4B, SCN8A, SCN9A, SCRN1, SDCCAG8, SEC24C, SEC31A, SEMA3A, SEMA3C, SEMA3D, SEMA6A, SEMA6D, SENP2, SERPINI1, SETD6, SETMAR, SGCD, SGCE, SGMS1, SH2D1B, SH3BGRL2, SH3GL2, SH3KBP1, SH3RF1, SH3YL1, SHB, SHC4, SHROOM3, SI, SIRPD, SKIL, SKP2, SLAMF8, SLAMF9, SLC10A1, SLC10A7, SLC13A1, SLC13A4, SLC18A1, SLC1A1, SLC1A6, SLC22A15, SLC22A23, SLC24A2, SLC25A16, SLC25A21, SLC25A26, SLC25A48, SLC25A5, SLC26A3, SLC26A5, SLC26A7, SLC27A6, SLC2A13, SLC2A2, SLC33A1, SLC35A1, SLC35D2, SLC36A1, SLC38A11, SLC39A6, SLC44A5, SLC4A10, SLC4A7, SLC9A9, SLIT2, SLIT3, SMAD2, SMAD3, SMARCA2, SMARCAD1, SMG5, SMG6, SMOC1, SMOC2, SMPDL3A, SMS, SMYD3, SNAP91, SNAPC3, SNCA, SND1, SNX24, SNX25, SNX29, SNX9, SORCS1, SORCS3, SOX2, SOX5, SOX6, SP140L, SPAG8, SPARCL1, SPATA22, SPATS2, SPATS2L, SPEG, SPIC, SPINK5, SPOCK1, SPOCK2, SPTBN4, SRBD1, SRGAP1, SRP54, SSBP2, SSBP3, SST, ST6GALNAC5, ST7, STAU2, STIL, STK17A, STK3, STK32A, STK33, STK39, STT3B, STX12, STX18, STX3, STX7, STXBP4, SUGT1, SULT1C4, SUV39H1, SYDE2, SYN3, SYNE2, SYNJ1, SYNPO, SYNPO2, SYNPR, SYT1, SYT17, TAOK1, TATDN3, TBC1D1, TBC1D12, TBC1D19, TBC1D22A, TBC1D4, TBC1D5, TBC1D9B, TBCCD1, TBK1, TBL2, TBX15, TBXAS1, TCEANC, TCF12, TCF20, TCF7, TCP11L2, TDRD3, TEK, TEX101, TEX9, TFB1M, TFDP2, TFEC, TFRC, THOC1, THSD7A, THUMPD2, TIMM8A, TIPIN, TLE1, TLL1, TLR7, TMC2, TMEFF1, TMEM108, TMEM117, TMEM129, TMEM161B, TMEM163, TMEM168, TMEM177, TMEM196, TMEM26, TMEM39B, TMEM44, TMEM87A, TMIGD3, TMOD1, TMTC1, TNC, TNFRSF21, TNKS, TNNI3K, TOMM34, TOP1, TOX, TPK1, TPM4, TPRG1, TRAK2, TRAM2, TRIM2, TRIP4, TRMT1, TRMT5, TRPC4, TRPC7, TRPM3, TRPM8, TRPS1, TSPAN12, TSPAN13, TSPAN18, TSPAN19, TSPAN2, TSPAN3, TSPAN5, TSPEAR, TTC21B, TTC29, TTC33, TTC36, TTC9C, TTF2, TTYH2, TUBGCP4, TWIST2, TXK, TXNDC8, TXNL1, UAP1, UBAC2, UBE2E2, UBE2F, UBE2N, UBE2Q1, UBE2U, UBE3C, UBR1, UCHL3, UFC1, UGT8, UNC13C, UNC5D, UNC80, UPK1B, UQCRC2, USH2A, USP13, USP15, USP46, USP6NL, USP8, UST, UTRN, UVRAG, VCF1, VGLL3, VIPR2, VMA21, VPS13D, VPS35, VPS37B, VPS39, VPS54, VRK2, VWC2L, VWF, WDFY1, WDPCP, WDR12, WDR20, WDR25, WDR26, WDR53, WHR1, WIPF2, WNK3, WNT2, WTAP, WWOX, WWTR1, XKR6, XRCC4, XRN1, YES1, YIPF6, YJU2B, YPEL5, ZBTB37, ZCCHC7, ZDHHC14, ZFAND3, ZFP2, ZFX, ZMAT4, ZMYM6, ZNF148, ZNF268, ZNF287, ZNF292, ZNF382, ZNF385B, ZNF395, ZNF462, ZNF521, ZNF608, ZNF674, ZNF711, ZNF804B, ZNRF2, ZRANB2, ZWILCH, ZYX, ZZEF1
Column: Table2.XLSX-Table_S2d__DMC_ILLN_Geni_FDR0_1-Unnamed_12
Caption: Click here for additional data file

Genes (40): ACBD5, BBS7, CD38, CDH13, CNOT1, CPNE8, DNAH7, EBNA1BP2, EFNA5, FSTL5, GRIN2B, HERC2, HSPA1L, HTR5A, ITGB1BP1, KTN1, LHFPL3, MAP6D1, MMS22L, NAV3, NEBL, NOX4, NRXN1, NUBPL, ODF2L, OIT3, PAQR3, PAQR4, PDGFD, PLAA, PTPRQ, RAB3GAP2, RNLS, SDCCAG8, SETD6, SLC44A5, SLC9A9, TMEM168, TPK1, ZZEF1
Column: Table2.XLSX-Table_S2g_Com_DMC_GenicOnly-Unnamed_6
Caption: Click here for additional data file

Genes (290): ABTB3, ADM, AGAP2, AK2, ALDH5A1, AMN, AMPH, ANKRD40, ARSB, ASB18, ASB2, ATAD2B, ATP6V0A4, ATP8A1, AUH, BBS9, BCL2, BCL6, BMP7, C1GALT1, C2CD2, CACNG2, CACNG3, CALM2, CARMIL1, CAST, CCDC141, CCDC149, CCDC59, CCDC82, CCIN, CD34, CD38, CDH13, CDH2, CDK6, CDKN2C, CDYL, CEP57, CHCHD6, CHD6, CHRNG, CLASP1, CNN3, CNOT6L, CNTN1, CNTN5, CPNE8, CPXM2, CREB5, CRLS1, CTNNA2, CYBRD1, CYSLTR1, DBP, DEF6, DEFB123, DGKB, DIAPH3, DNAH7, DNMT3A, DOCK8, DPYD, DTX1, DYM, ECT2L, EEPD1, EFEMP1, EFNA5, EHD2, EIF2B4, ELOVL6, EML4, EPS15L1, EVX1, EZH2, FAM135B, FAM169A, FBXL5, FDFT1, FER, FOCAD, FUT9, GABRA2, GABRB2, GAD1, GAP43, GBA3, GBP4, GFPT2, GLA, GMDS, GNAI1, GOLGA1, GPC3, GPC6, GPD1L, GRIA1, GRIK3, GRIN2B, GRM8, GSTO2, HABP4, HEBP2, HEMK2, HERC2, HERC3, HSD17B11, HSPA1L, HTR4, HTR5A, IKZF1, INSC, INTS3, INVS, ITGB1BP1, ITPK1, ITPR1, KCNJ1, KIF5C, KTN1, LCORL, LCP1, LHFPL3, LIMA1, LIPC, LMBRD1, LPP, LRRC7, LRRC8D, LYPD1, LYSMD1, MAN1A2, MAN2A1, MAP6D1, MAPK10, MBNL1, MCM6, MCPH1, ME1, MED13L, MED15, METAP1, MMP16, MMS22L, MTHFD1, MTR, MYOM1, NAV3, NEBL, NEGR1, NELL2, NGLY1, NHEJ1, NKIRAS1, NLGN1, NOSTRIN, NOX4, NPAS2, NR1I2, NR5A2, NRXN1, NT5E, NTRK3, NUCKS1, OSBPL9, OTOP1, PADI1, PANK4, PANX2, PAQR4, PARN, PAX3, PBX2, PCDHGA8, PCDHGB4, PDGFD, PDSS2, PEX5L, PGAM1, PHACTR1, PHF20, PIGP, PISD, PITX2, PLA2G7, PLAA, PLCB1, PLCXD3, PLEKHA6, PMS1, PNPLA1, POLR2D, POU3F1, PPM1H, PPP1R9A, PPP2R5C, PRDM9, PREP, PRKDC, PRKG2, PTK7, PTPN1, PTPRK, PTPRQ, RAB31, RAB3GAP2, RANBP2, RBM34, RBM47, RBMS1, RCBTB1, RCL1, RERG, RGS14, RHCG, RIPK4, RNF170, RNGTT, RNLS, RPL11, RPS6KA2, RRAS2, RSPO3, RSU1, SCOC, SDCCAG8, SEL1L3, SERGEF, SERPINE2, SGMS1, SHISA3, SHROOM3, SIAH2, SLC1A1, SLC22A15, SLC25A21, SLC44A5, SLC9A9, SLIT2, SORBS1, SOX6, SPATS2L, SPOCK1, SPON1, SREBF2, SRP68, SSPN, ST13, STAP2, STAT1, STK4, STOM, STXBP5, SV2B, SYN3, SYNGR1, TAP1, TBC1D14, TBC1D5, TBCD, TKTL1, TMEFF2, TMEM163, TMEM168, TMEM38A, TMPRSS3, TMTC1, TOP3A, TRPC7, TRRAP, TSPAN31, TTLL1, TWIST2, TXN2, UBE2D2, UHMK1, UNC5D, UNC80, UPK2, VNN2, VPS37B, VPS37C, WWOX, XKR6, YTHDC1, ZDHHC14, ZMYND8, ZNF652, ZYG11B
Column: Table4.XLSX-Table_S4b_IL_DMR_Genic-Unnamed_7
Caption: Click here for additional data file

Genes (982): AASS, ABCG2, ABL1, ABLIM3, ABO, ABTB3, ACAD11, ACADL, ACBD5, ACBD6, ACSS3, ACTR10, ACYP2, ADAM12, ADAM22, ADAM23, ADAMTS19, ADAMTS2, ADAMTS20, ADAMTS3, ADAMTS6, ADAMTS9, ADRA1A, ADRB2, AFAP1, AFAP1L2, AFF1, AFF2, AGBL3, AGPAT4, AHSG, AIFM1, AKAP6, AKR1D1, ALCAM, ALX1, AMY2B, ANGPTL3, ANKRD26, ANKS1B, ANO3, ANXA2, ANXA5, AOAH, AOX1, AP2A2, AP3B1, APBB2, APLF, APP, AR, ARFGAP3, ARFIP1, ARGLU1, ARHGAP10, ARHGAP15, ARHGAP18, ARHGAP20, ARHGAP26, ARHGDIB, ARHGEF19, ARMC9, ARNT, ARNT2, ARPC2, ARRB1, ASB15, ASB18, ASB4, ASB5, ASH1L, ATG10, ATG5, ATP10D, ATP8A1, ATP8B1, ATXN10, AVPR1A, BARHL2, BAZ2B, BBS9, BCAP29, BCAR1, BCAR3, BCKDHB, BCL6, BIN2, BIRC6, BLK, BLVRA, BMPER, BRWD1, BSPRY, BTC, BTRC, C1GALT1, C1QTNF7, C5, CA3, CACNA2D1, CACNA2D3, CACNB2, CACNG2, CALB1, CALD1, CALU, CAMK2A, CAMK2D, CAMSAP1, CARMIL1, CASK, CAST, CBLB, CCDC141, CCDC146, CCDC149, CCDC160, CCDC85A, CCL21, CCM2, CD200, CD38, CD86, CDC14B, CDC27, CDC42BPA, CDC42SE2, CDH12, CDH13, CDH2, CDH23, CDH6, CDH7, CDH8, CDK6, CDON, CDYL, CDYL2, CEP135, CEP162, CEP57L1, CFTR, CGN, CHCHD3, CHD1L, CHL1, CHN1, CHRM2, CHRM3, CHRNA7, CHST11, CHST12, CHSY3, CLASP1, CLCN3, CLDN10, CLDN16, CLEC6A, CLIC2, CLSTN2, CNKSR2, CNOT2, CNTLN, CNTN1, CNTNAP3, CNTNAP4, COL11A1, COL12A1, COL27A1, COL4A1, COL8A1, CORO1C, COX10, COX7B2, CPA5, CPNE3, CPNE8, CPO, CPS1, CREB3L2, CREB5, CRIM1, CRIPTO, CRLS1, CSF1R, CSNK1G3, CSRP2, CTNNA1, CTNNA2, CTNNA3, CTPS2, CUX2, CXADR, CYBRD1, CYP4A11, DAPK1, DBN1, DCLK1, DCN, DCUN1D4, DCX, DDAH1, DDC, DDR2, DDX10, DDX23, DDX24, DDX3X, DECR1, DENND2C, DENND5B, DGKB, DHX16, DIAPH2, DIAPH3, DIP2B, DIRAS2, DKK2, DLGAP1, DMRT1, DNAH7, DNAJA1, DNAJA4, DNAJC21, DNAJC6, DNM3, DOCK10, DOCK7, DOCK9, DOK2, DOK5, DPP10, DPYD, DPYSL5, DSC3, DSE, DSG2, DTNBP1, DTWD2, DYDC1, DYM, EAF1, EBF1, EBF2, EED, EFNA5, EGR3, EIF2AK3, EIF4E, ELAVL4, ELL, ELL2, ELMOD1, ELOVL6, ELP2, ELP4, EML6, ENPP1, ENPP2, ENTHD1, EPB41, EPB41L5, EPHA3, EPHA7, EPHB1, EPS15L1, ERC1, ERC2, ERG, ERGIC2, ESR1, ETS1, ETV1, ETV3L, ETV5, EVC, EXOC4, FAABTP, FAF1, FAIM, FAM13C, FAM168B, FAM171B, FAM20B, FANCC, FANCD2, FAT3, FBLN1, FBN2, FBXO22, FBXO30, FBXO36, FBXO47, FBXW12, FBXW2, FCHO2, FEM1C, FER, FGF12, FGF14, FHIT, FHL5, FHOD3, FMNL2, FMNL3, FMO5, FNDC3B, FNTB, FOCAD, FOXJ2, FOXN3, FOXP1, FOXP2, FREM1, FRYL, FSD1, FSTL1, FSTL5, FTO, FZD3, GABRA1, GABRA2, GABRA4, GABRA5, GABRB2, GABRB3, GABRG2, GADD45A, GALK2, GALNT12, GALNT13, GALNT3, GALNTL5, GALNTL6, GANAB, GAS7, GCK, GCLC, GFPT2, GFRA1, GIMAP7, GJA5, GLS, GMDS, GMPR, GNA14, GNAQ, GNG7, GOLGA1, GPC3, GPC4, GPC5, GPLD1, GPNMB, GPR158, GRB10, GRB14, GRIA1, GRIA3, GRIK1, GRIK2, GRIK3, GRIN2B, GRIN3A, GRM1, GRM3, GRM7, GRM8, GSN, GTF2E1, GTF2F2, GUCY1A2, GULP1, GYS2, HACL1, HCN1, HERC2, HGF, HLF, HMCN1, HMGN3, HNF4G, HOXA3, HOXB9, HS3ST5, HS6ST2, HSD17B2, HSPA1L, IARS2, IFRD1, IFT54, IFT74, IFT80, IGF2BP1, IGFBP7, IKZF3, IL1RAP, IL20RA, IL27, ILDR1, IMPG1, INPP5D, INTS7, IQCK, IRX5, ITCH, ITFG1, ITGA5, ITGA6, ITGB1BP1, ITGB5, ITGB8, ITGBL1, ITIH5, JAK1, JAKMIP1, JAZF1, JTB, KALRN, KCND2, KCND3, KCNH5, KCNIP4, KCNMA1, KCTD16, KCTD8, KIF17, KIF21A, KIF2C, KIF3A, KIF5C, KIFAP3, KIRREL3, KL, KLF7, KLHL1, KLHL23, KRT4, KTN1, L3MBTL3, LAMA4, LAMC1, LAS1L, LCK, LCORL, LCP2, LCTL, LDB2, LDLR, LEF1, LHFPL3, LIMA1, LIN7A, LIPC, LIPI, LIPK, LIX1, LMX1A, LNX1, LPGAT1, LPL, LPP, LRGUK, LRIG3, LRRC7, LRRC8C, LRRFIP1, LRRFIP2, LRRIQ1, LSAMP, LSM14A, LTBP1, LTV1, LUZP2, LYPD8, MACROD2, MAD1L1, MAGI3, MAML2, MAN1A1, MAP2K4, MAP4, MAP6D1, MAP7, MAPK10, MAST1, MBD4, MBNL2, MBNL3, MCTP1, MDFIC, MDM4, ME1, MED12L, MED13L, MEF2C, MEOX2, METTL8, MFSD11, MFSD8, MGAT4A, MGAT4C, MGAT5, MIB1, MID1, MINPP1, MLLT3, MME, MMS22L, MPDZ, MPPED2, MRPL13, MRPL39, MRPL47, MRS2, MSN, MSR1, MSRA, MTDH, MTF2, MTHFD1L, MTHFD2L, MTM1, MTMR7, MTO1, MTSS1, MUSK, MYCBP2, MYH1, MYO10, MYO1D, MYT1L, NARS2, NAV3, NBAS, NCAN, NCKAP5L, NCOR1, NDST3, NDST4, NEBL, NEGR1, NELL2, NETO1, NFIA, NFIB, NFX1, NGLY1, NHS, NHSL1, NIPSNAP3A, NKAIN2, NLGN1, NLGN3, NMU, NOL4, NOS1AP, NOSTRIN, NOX4, NPSR1, NR1H4, NR2E1, NR3C2, NRCAM, NRF1, NRG3, NRK, NRP2, NRXN1, NRXN2, NSL1, NSUN3, NT5E, NTNG1, NTRK3, NUF2, NUP133, NUP153, NUP35, NUP93, NXPH1, NXPH2, ODF2L, OFD1, OIT3, OLA1, OLFM3, OSBP2, OSBPL9, OSTF1, OTUD5, PACRG, PACSIN2, PAM, PAQR4, PARG, PARP8, PARVA, PARVB, PATJ, PAX3, PAXIP1, PBX1, PCCA, PCDH7, PCDHA13, PCP4, PDCD2L, PDE11A, PDE4B, PDE5A, PDE7B, PDGFD, PDGFRA, PDZRN4, PEG10, PEX5L, PGAP1, PGGT1B, PHACTR1, PHEX, PHKA2, PHLDB2, PHTF1, PHYHIPL, PIAS4, PID1, PIGN, PIK3C2G, PIK3C3, PIK3R1, PINX1, PIP4K2A, PITPNM2, PKIA, PKN2, PKP4, PLA2G5, PLA2G7, PLAA, PLCB1, PLCL1, PLCL2, PLCXD3, PLD1, PLXDC2, PNKD, POLR3A, POU6F2, PPA2, PPARGC1A, PPM1B, PPM1H, PPP1R12A, PPP1R9A, PPP2CB, PPP2R2B, PPP3CA, PRDM1, PRDM5, PRICKLE1, PRKACB, PRKCH, PRKCI, PRKG2, PRKRIP1, PROM1, PRR11, PRRC1, PRSS12, PSAT1, PSTPIP2, PTCH1, PTPN12, PTPRG, PTPRK, PTPRQ, PTPRU, PTPRZ1, PUM1, QTMAN, QTRT1, R3HDM2, RAB11FIP2, RAB3GAP2, RAB6A, RALGPS1, RALGPS2, RALYL, RAPGEF4, RASA1, RBM20, RBM27, RBM34, RBM47, RBMS1, RECK, RELN, REV3L, RFC3, RFT1, RGL1, RGS1, RGS17, RHBDL2, RIPK1, RNF32, RNGTT, RNLS, ROBO1, ROR2, RORA, RORB, RP2, RPA1, RPH3AL, RPL30, RPRD2, RPS14, RPS6KA3, RPS6KC1, RRP12, RSBN1, RSPH3, RSPO2, RSPO3, RTN4IP1, RUFY3, RUNDC3B, RUNX1, RXRG, SAE1, SAFB, SAMD3, SAMD4A, SAMD5, SAMSN1, SATB1, SBF2, SBNO2, SCAMP1, SCARB2, SCD5, SCIN, SCMH1, SCML2, SCN8A, SCN9A, SDCCAG8, SEMA3C, SEMA3D, SEMA6A, SERPINI1, SGCD, SGCE, SGMS1, SH2D1B, SH3BGR, SH3GL2, SH3KBP1, SH3RF1, SH3YL1, SHB, SHROOM3, SI, SKIL, SKP2, SLAMF9, SLC13A1, SLC13A4, SLC18A1, SLC20A2, SLC24A2, SLC25A21, SLC25A26, SLC26A5, SLC26A7, SLC27A6, SLC2A13, SLC2A2, SLC31A1, SLC35A1, SLC35D2, SLC38A11, SLC39A6, SLC40A1, SLC44A5, SLC4A10, SLC4A7, SLC6A14, SLC7A14, SLC9A9, SLIT2, SLIT3, SMAD1, SMAD2, SMARCA2, SMARCAD1, SMG6, SMOC2, SMPDL3A, SMS, SNAP91, SNCA, SND1, SNX24, SNX25, SNX29, SNX9, SOX2, SOX5, SPARCL1, SPINK5, SPOCK1, SPTA1, SPTBN4, SRBD1, SREBF2, SRGAP1, SSBP2, SSBP3, ST6GALNAC5, STAT4, STAU2, STEAP3, STIL, STK3, STK33, STK39, STT3B, STX12, STX7, STXBP3, STXBP4, STXBP5, SUGT1, SUV39H1, SYBU, SYN3, SYNE2, SYNJ1, SYNPO, SYNPO2, SYT1, TAOK1, TBC1D1, TBC1D12, TBC1D19, TBC1D21, TBC1D22B, TBC1D8, TBC1D9B, TBCCD1, TBL2, TBX15, TBXAS1, TCEANC, TCF7, TDRD3, TEK, TEX101, TFCP2L1, TFDP2, TFEC, TGFBR2, THOC1, THSD7A, THUMPD2, TIMM8A, TLE1, TLL1, TM9SF4, TMC2, TMEFF1, TMEM108, TMEM117, TMEM129, TMEM150C, TMEM161B, TMEM168, TMEM177, TMEM196, TMEM26, TMEM87A, TMIGD3, TMOD1, TMTC1, TNFRSF21, TNKS, TNNI3K, TOM1L1, TOP1, TOX, TPK1, TPRG1, TRAK2, TRIT1, TRMT1, TRMT5, TRPC7, TRPM8, TRPS1, TSPAN11, TSPAN13, TSPAN2, TSPAN3, TTF2, TTYH2, TWIST2, TXK, TXNL1, UAP1, UBAC2, UBE2E2, UBE2F, UBE2N, UBE2V1, UBE3C, UBR1, UCHL3, UGT1A6, UGT8, UNC13B, UNC5D, UNC80, USH2A, USP15, USP46, USP6NL, USP8, UST, UTRN, UVRAG, VAT1L, VCL, VGLL2, VGLL3, VIPR2, VRK2, VWC2L, VWF, WDFY1, WDPCP, WDR12, WDR20, WDR25, WDR44, WDR53, WHR1, WIPF2, WNT2, WTAP, WWOX, WWTR1, XKR6, XPC, XRCC4, YIPF6, YJU2B, YTHDC2, ZDHHC14, ZFAND3, ZFHX4, ZFP2, ZFX, ZMAT4, ZMYM6, ZNF362, ZNF382, ZNF385A, ZNF385B, ZNF395, ZNF462, ZNF484, ZNF521, ZNF608, ZNF711, ZNF804B, ZNRF2, ZRANB2, ZYX, ZZEF1
Column: Table4.XLSX-Table_S4c_ILLN_DMRs-Unnamed_7
Caption: Click here for additional data file

Genes (42): ADM, AVPR1A, BARHL2, BLK, BTC, CALM2, CCDC160, CCIN, CCL21, CHRNG, CRIPTO, DEFB123, DHX16, DNAJA1, EIF4E, EPB41, EZH2, GABRA4, GLA, GSTO2, HSD17B11, ILDR1, ITGB1BP1, MAP6D1, MSN, NCKAP5L, NIPSNAP3A, NLGN3, PAQR4, RBM27, RGS1, RGS14, SLC18A1, SLC26A5, SLC27A6, SLC2A2, SUV39H1, TEX101, TMEM129, UBE2D2, WDR12, ZNF385A
Column: fgene-12-797490.nxml--Gene_symbol_and_synonyms
Caption: respectively, 22 and 26, respectively, were also differentially expressed (FDR<0.1) at the mRNA level (**Table 2**)  Select genes harboring differentially methylated regions and their gene (mRNA) expression patterns in the ileum and ileum lymph node of MAP-infected (MAPinf) compared to uninfected (MAPneg) cowsGeneAMNCPXM2DEF6GBP4HABP4IKZF1INSCLCP1MGC127055MTRPEPDPITX2PLAC8PTPN1SLC1A1STAB2STAT1STK4TNLG7ATTLL1VNN2AK5AOAHCCL21CD38CNTN1CXADRDMBT1EBF2ELMOD1FHL5GADD45AGALNT3GFRA1GNG7GRIN3ALEF1MTHFD2LPRDM1PRSS45PTPROSLC24A2SPTA1STAT4STXBP5THEMISUGT8

Genes (41): AK5, AMN, AOAH, CCL21, CD38, CNTN1, CPXM2, CXADR, DEF6, DMRT1, EBF2, ELMOD1, FHL5, GADD45A, GALNT3, GBP4, GFRA1, GNG7, GRIN3A, HABP4, IKZF1, INSC, LCP1, LEF1, MTHFD2L, MTR, PITX2, PRDM1, PTPN1, PTPRQ, SLC1A1, SLC24A2, SPTA1, STAT1, STAT4, STK4, STXBP5, THEMIS, TTLL1, UGT8, VNN2
Column: fgene-12-797490.nxml--Unnamed_1

Genes (45): AK5, AMN, AOAH, CCL21, CD38, CNTN1, CPXM2, CXADR, DEF6, DMBT1, EBF2, ELMOD1, FHL5, GADD45A, GALNT3, GBP4, GFRA1, GNG7, GRIN3A, HABP4, IKZF1, INSC, LCP1, LEF1, MTHFD2L, MTR, PEPD, PITX2, PLAC8, PRDM1, PTPN1, PTPRO, SLC1A1, SLC24A2, SPTA1, STAB2, STAT1, STAT4, STK4, STXBP5, THEMIS, TNFSF13B, TTLL1, UGT8, VNN2
Column: fgene-12-797490.nxml--Unnamed_6

Paper: PMC8724574
